Source: Rummagene, which extracts columns of genes from supplementary tables. Genes are given as human symbols even where the study used another organism, and not in the table's order.

Genes (5): CASP3 GAPDH SIRT5 BCL2 PLK2
Column: 41598_2017_Article_686.nxml--Gene

Paper: PMC5487358
